Paper: PMC13139607
Source: Rummagene, which extracts columns of genes from supplementary tables. Genes are given as human symbols even where the study used another organism, and not in the table's order.

Column: 41467_2026_70694_MOESM4_ESM.xlsx-T1D_MG-geneid_myvariant
Genes (33): ADAD1, ADCY3, ATXN2, CLEC16A, CLNK, COLEC10, CTLA4, CTSH, DOK6, EFR3B, EPS15L1, FOXP1, GCA, GSDMB, HIPK1, HIVEP1, ICAM3, IL2RA, ING5, MAGI3, MAL2, PTPRC, RNF40, SH3RF3, SPIB, STAT4, TRAFD1, TSNARE1, UBASH3A, UBE4A, WDR12, WNT3, ZFP36L1
